Paper: PMC3408577 (part 2 of 10)
Gene lists read by software from the paper's tables and supplementary files (Rummagene). Names were converted to human gene symbols, whatever the organism studied; row order is not kept.

Column: NIHMS382267-supplement-3.xlsx-Upregulated-Gene_Symbol_11
Caption: fold change in 5/17 (29%) of the tumors with erlotinib acquired resistance (Figure 1b, **Supplementary Table 2**)
Genes (660): SRGAP1 OLFM1 MYEOV RTP1 MUC12 CLDN17 NCAPG MEGF11 STOX2 TLE4 MAP4K4 TRIM3 CSF3R BHLHE22 SRSF2 PTH1R WFIKKN1 OGA ERBB4 G0S2 CAPZA2 MEF2C CSF1 FAR2 HOXC6 CADM1 SDR16C5 NTM ACO2 SLC5A1 NAA15 LOXL1 ST3GAL3 PLD4 TM4SF5 DEFB119 GNG2 GFRA1 STAB1 GRIK2 CSMD2 GARIN1B CXCR4 BRSK2 CD1C SERPINB3 MPP1 RHAG PCOLCE2 SPINK4 IL1RAPL1 ZNF582 ADH1C ACACB IQCF1 DDX3Y OR13C4 KLK4 SHOC1 CLCN4 INSYN1 CITED2 SMCP AURKB GNG3 POLR3G PCSK5 TYR LMO7 GJA3 FBXO33 TMEM179 PTEN HOXC8 PMP22 PEAR1 DPT FOXN3 FYN TPSG1 DOCK11 DDX3X TIMP2 FGD2 DLGAP2 EREG FGFRL1 ANK1 ANKLE2 GRIK5 IGF1 RALA WWTR1 OR51E2 PAPOLG ABCB1 KLK14 FXYD1 SMOC1 ACRV1 NFIA PPP1R16B BCAN SORBS1 GLUL STRN3 AR ADGRG2 NCR2 PTGR3 MZF1 CPEB4 MS4A6A FGFR1 PRSS1 PLCG2 CELF2 CPEB2 FLRT1 CD300LB PPP2R1B KLF13 THRA C1orf21 SARM1 COL6A1 CAPRIN2 MT4 PLCE1 MEI1 FBXO43 GPIHBP1 TRPS1 SERHL2 KCNQ5 KIAA1755 B3GALT1 JAM3 MMP14 DHX35 SYT13 PTPRA TECTB DNAJA4 SATB1 BEST2 SLC8A1 SLC12A3 LRRC27 ADAMTS14 TMPRSS6 SUPT3H IGIP PDE4DIP FAIM2 DENND1C CNTNAP2 CLU MAP4K1 TPPP3 NOVA1 DPYSL3 MICAL3 KLF1 ADAMTS6 FAM194C SFT2D1 ENPP1 PDE3B HBE1 OR10J1 ANKRD29 CFAP65 CAV1 EVI2A PPT2 FAM110B ABO CAVIN1 AKR1B1 HBB KIR3DL3 POSTN NSG1 TMCC3 CARNMT1 G3BP2 SYT2 ZDHHC19 FOSL1 EPDR1 MBNL2 CYP1A1 FAM171B APOA1 UBFD1 COL1A2 ANTXR2 MYBPC3 ACTC1 OR52A1 TNS3 TOGARAM2 GDF5 CETN1 BBS5 CCBE1 ALLC ANTXR1 SLC7A10 NOS3 CELF4 TMEM72 ICAM2 CAVIN3 APOBEC3B PNKD SFR1 WWC2 ZEB1 ADAM19 AOX1 OTUB2 ZNF578 OXTR ARHGAP29 HIC1 MOXD1 CALB2 TPM3 CORO2B FGF14 ARSI PMAIP1 ZFHX3 VIM CPVL H3C6 SUN5 DCLK1 ZNF318 CDX1 OR8G1 GPR176 SLC25A2 COL6A2 TOR1AIP2 ZFPM2 PTPN7 ALOXE3 CCDC33 RANBP9 GRIP2 OPCML GCC1 MGAT5B GPR31 SPEN RAI2 DDC PLXNC1 AADAC GNG4 MAP1LC3A SLC4A4 F5 NMT1 NRIP3 RNF157 NAV3 TM6SF1 GEM TRNP1 FHL1 PPP1R1A NLRP1 COX6A1 TRPV5 SETMAR CLEC4F ELMOD1 NFIX RXRG GALNT17 CHP2 ZNF423 LRMDA CACNA1A IKZF1 ADAMTS18 OPRL1 LGALS1 DRC11 SGCD CXCL9 FUT6 TIAM2 ECSCR RIC3 USP2 RNASE3 CLXN FERMT1 CSPG5 SLC20A1 ASPA MAT2A NAALADL1 CCL11 MRPL55 SERPINB4 FRRS1L EPB41L2 LAMC2 GAS7 ATG9B SLC6A13 NOS1 CD6 BTNL9 LRRC4C H1-7 CCDC88A SCD JCAD C20orf173 EBF1 WFDC6 CYBB USP42 FAXDC2 IL12A HMGA2 WNT6 OR8B8 CCND2 AP1S2 SPON1 SULF2 ESPNL CYP2D6 LAMA3 ACSM5 ZBED5 LAMA4 PPP1R14A CNOT6L PRKCB MYH15 CPA2 WWP2 LOXL4 TRPV2 ENPP2 E2F7 LRRN2 H2AC8 EPX THBS3 NFIB ZNF521 ASPN CCNP TWIST1 SLC22A6 WNK1 IL11 SNAP25 STRIP2 CDC42 MTSS1 BTG2 GRK1 STMN1 PITPNM2 AQP1 CELSR1 TCP11 LRRC8C SLC30A3 KHDRBS3 PLCB1 KCNQ4 ZMAT4 PDE3A FLVCR2 COMMD7 CHN2 SPATA31E1 IGDCC4 C12orf56 RUNX1T1 KIF3C PPM1H GOLGA3 SPI1 TNXB MYCBP2 SPOCK1 SH3D19 PSG5 ZFAND5 RAMP2 AIF1 SH3KBP1 TMEM229B ZEB2 POLH COL3A1 FAP NR1H3 RPS6KA6 NDEL1 ACVR2B CARMIL2 GPX3 KLF12 PURA TAS2R3 ABTB1 PKIA IGFBP1 BMAL2 TREML2 DIPK2B ADAMTS7 RPL37A MOBP ZNF114 ME1 CPEB1 ZFHX4 NRP2 VPS45 CRIP1 CACNA2D4 SORBS2 PLD6 SDC2 PRKCQ RGMA PTPRD R3HDML KIR2DL4 TMEM158 SH2D2A CELA3A IMMP1L RBM17 HIPK3 FCGR2C NEU3 MELTF COL4A1 ASPNAT MAOB MBP PIANP SFSWAP RFFL WAPL DKK1 ETV1 CHRNA3 SPRR2G RNF5 ATP10A SLC9A5 ZFR2 IL31RA MPRIP LCK STKLD1 FRYL PDGFRA PIGQ GAL ADAMTS2 DUSP26 PLXDC2 GYPC LIX1L ETS1 KRT33A INSL3 KCNIP2 DGAT2 COL22A1 CPQ ATP6V0D2 CYP21A2 ITGAM QKI MROH2B P2RX5 SLC5A5 LTBR USH1G ZMIZ1 FIBIN TIE1 TLR4 HIPK2 EPOR DIP2C H2AX FTCD MYO7A KCNA2 LDLRAD4 PHLDA1 CNTN1 TES THBS4 DYNC1I1 DCN IL23A ADAMTS13 CAV2 SNAI3 HLA-DRB4 KCNJ12 MYOM3 IQSEC3 SPINT3 NKX1-1 SLC8A3 GIPC3 SERPINE2 TTLL1 ALK CADM3 BLTP1 ELMO2 TAS1R1 RGSL1 TGFBR3 RAP1A NTRK3 DAND5 TNFAIP6 FAAP20 CREB3L1 RGS7 DRAXIN VASH1 TNFRSF19 NOTCH3 FCF1 FABP4 GPM6B PRSS33 TMEFF2 RNF208 H1-6 NTF3 PDE2A CDKN2C FGF18 NES GFPT2 MAGEB2 MXRA8 MBD2 HFE AXL PRDM12 PLCB4 FAM78B MIXL1 PTPRE NR0B2 LMTK1 CYP4A11 FGF10 ZNF527 CBX6 PRSS3 HMGA1 JAM2 CEP170 FAM216A DACH1 CYRIA FAM124A GALR3 ALDH1A3 CRTAC1 GRIN2C ZNF843 CPEB3 PCDH19 SLC36A1 LILRA6 CES1 CCDC80 LRFN4 PRSS2 HNF4A KRTAP4-6 MYL4 ANKRD28 SLCO1B3 TIMM13 ADCY5 CRHR1 THBD FOXA2 MAP1A SLC24A3 TOR4A LST1 TGM7 ZCCHC24 COL1A1 S1PR2 ANXA6 GPR137 PTGS1 PARP6 MYOZ3 BEND6 PKLR OR1D2 SCG5 HMCN2 CYP2A6 CBX5 HHATL KLK13 FBP2 NLGN4X MRPS26 OAF AVIL FLNC GNAS REG4 CHST11 EMP3 SNCG RBMS1 FRMD8 HPDL S100A3 MAF CD44 MAP3K20 ABCC9 STAG3 ELMO1 VCAN SYNPO2L RAB4B TSHZ3 MC5R CYP2A7 EDA2R ADIG TCF4

Column: NIHMS382267-supplement-3.xlsx-Upregulated-Gene_Symbol_12
Caption: fold change in 5/17 (29%) of the tumors with erlotinib acquired resistance (Figure 1b, **Supplementary Table 2**)
Genes (657): UNK CCDC69 CEP20 CCDC127 PCNP LYRM4 POLR3G IMPACT LAMTOR4 ERP27 CALB2 PLD6 CCNB1 FOSL1 CFTR IDH3B C12orf76 NXPE3 COQ7 PRSS2 HRCT1 CC2D2A FOXM1 IL2RG TMED2 ADAM9 FGFR4 KNSTRN SYT13 SPRING1 FMN1 INPP4B ANTXR2 MAD2L1 DTD1 CBX6 BEX5 RAB3B NELFE CTNNAL1 TRPC1 TMEM139 CDNF BRIP1 HYAL4 VIM CRTC3 SMCO3 AXL STRIP2 FYB1 GHITM MRPL42 ITGAE LDLRAD3 DLX2 NEK2 BBS7 MAP3K2 ZC3HC1 RPL39L GAL EPB41L2 GNG4 APBB2 ADAM19 SH3KBP1 JCAD SHOC1 SSU72 AHNAK MAGEC2 HSPA14 FNIP1 SERPINA5 AVPI1 ARHGDIB SLF2 DMAC1 LGALS1 BTN2A2 LAMC2 DEPDC1 TRPV2 CDK2 AKT3 ACTB SENP2 REPS2 ODC1 CUL4B THSD7A MOSMO TM4SF5 AKAP12 ACADSB GPR176 MYL9 GPR19 EIF3F UQCC1 RDX MAPK9 CLMN ENPP1 CHN2 GLT8D2 CENPV GPC4 CLGN PSMD9 HSPBAP1 PHGDH MSH6 ITGAM ADPRM MAP3K14 SKP2 BPTF NLRP1 PCGF5 KCNQ5 HERC3 AADAC TYW3 ANKRD10 PRPS1 LSM8 CENPA UBXN7 WDFY3 GFPT2 SLFN5 ARHGAP42 TGM4 IRS2 SLC26A2 PMEPA1 CALD1 EIF2AK4 ARHGAP27 FAM216A APOLD1 CFAP97 ZFPL1 KLC3 OSER1 RPAP3 CIP2A PLCD3 EPB41L4A DLC1 PRKAG2 PROCR MAPK8 ELOVL5 ZNF114 STYXL1 BNC2 PLEKHB1 LAMA4 IFT52 SLC39A6 RHOF PLCB4 ZCCHC24 GASK1B GSTO1 PCIF1 ST8SIA1 MAOB ICAM2 TMEM182 PFN2 TCAIM SMURF2 KLHDC10 PRPS2 ZNF286A FAM9B ABCD3 SNX30 ERICH1 MAPKAPK5 NR2C2 ARMCX1 CRISPLD1 SEC22C PDLIM4 VAMP3 ANKRD13C VXN SLC35G2 SERPINB6 IFFO1 RUNX1 EEF1A1 PAK3 ASB9 NIPSNAP3B TUBGCP3 SACS ALCAM LMO4 FAM229B CAVIN3 SERPINA4 CGGBP1 PDLIM7 CNTLN BNIP2 TFDP1 ORAI2 FKBP15 RB1CC1 PKD1L2 PRICKLE1 DKK1 IFT38 CHST11 TESC MTFMT AIFM2 ZFP37 PGBD1 ALG13 FAM3C NEMP1 PLAU RGCC PIP4P2 EMP3 CYLD IRAK1 PWP1 AP1S1 EVI2A ATP6V0A2 PDP1 CIBAR1 GDI2 DRAP1 GEM BEX2 PPIF SSPN CYP2U1 CREBL2 DDAH1 TBC1D4 FBXO21 NT5E GLIPR1 PPP1R14A STAG1 ZSCAN9 ALDH1A3 MMD SCLT1 NT5DC4 MICU3 KLHL18 DCBLD2 ME3 POPDC3 PTPN11 RAD51B PMP22 PCOLCE2 C8orf33 AURKB NMT2 NAP1L1 ARFGEF2 TMEM168 ETNK1 COCH RFLNB NUAK1 LRFN4 OSBPL8 LIX1L BAG2 ZNF300 EIF4G3 SEC14L1 PTMS TAF8 TESK2 RHOA RBM17 MTPAP LGALSL FLNC CCNA2 FMNL3 SLIT2 SNAP23 MOSPD1 HS6ST2 KLHL42 ITCH SRGAP2C CLCN4 PCOLCE CCDC9B TRDMT1 CDKN3 CMTM6 SCOC MIMS1 HCAR1 IQCE PRIM2 DCTD DLX1 RHNO1 ANK2 GSTO2 KICS2 CACNA2D4 KIF3C RBM3 CD163L1 TROAP AFF4 SVBP OPA1 SPMIP4 NUP153 BHLHE41 SPHK1 TRHDE NNT BIRC5 HSD11B1 NMU BCL2L11 TMPO MMRN2 ANKLE2 TMEM14B TPM2 SGCE ETS1 LARP6 FGD1 DOCK7 ZNF697 XRN2 GFM1 SAP30L ADAM10 SOWAHA SYPL1 AMOTL2 KCNAB1 BICD1 TOB1 NEDD4L PEAR1 H4C2 F8 FYTTD1 SP3 RPL27A CDV3 CAPZA2 PMAIP1 PRXL2C RASSF8 HACD1 MROH1 CDC42 TCP11L2 EEF1AKMT2 ACACB RRM1 TLR1 MAP3K20 H2BC11 MYC CEP120 PRSS1 BEND6 AGBL5 TMCC3 GABARAPL1 GTF2H1 MYOM2 ZBTB24 CCDC169 NDST1 UROD ATXN1 SNCG SPTBN1 TES TCEAL1 RHOBTB3 PARVA ITPK1 KLC1 ZC4H2 FAM171A1 GPR87 SPECC1 FGF2 HMGA1 SLCO1B3 ZRANB1 L3MBTL3 DDX51 MAP3K1 G0S2 DNTTIP1 RAB11FIP3 IL1RAPL1 HSF2 MAD2L2 DELE1 RPGR TMT1B CHDH INHBA CDK6 TUFM ZNF638 H2AC8 PROSER2 CNNM2 MELTF TIAM2 AK3 SRI NRP2 DCP1B ESYT2 SMIM3 SELENOP MOCS3 SLC25A3 RC3H2 PHTF2 ASZ1 COTL1 SH2B3 NAA50 ATL3 ZBTB44 CENPN KBTBD4 YEATS4 COX11 GJC1 PQBP1 PPP3CA RLIG1 RUNX2 ANKRD29 UACA SAMSN1 KRT7 SATB1 BRI3 PHC3 GPRC5B ARPC4 SSH2 SEPHS1 TMEM158 ARMC8 DNAAF11 PSPC1 TRAM1L1 ABRAXAS1 CAV1 DCLK1 ADAMTS6 DGKE ARHGAP11A SRPX IL6ST GNAS SYNCRIP GATC PRSS23 BMAL2 MYO10 CIT CLTA TIGD7 ASAP1 RAB11FIP2 TFR2 PLP2 COL6A2 PLAC8 DENR ZNF578 CUL4A PDGFC GLIS2 SNX5 HMGA2 RCL1 ABCB1 B9D1 FGF1 MIB1 PSCA VTI1A IDS MAGOHB TRIM59 STX3 FUOM OSBPL1A ELMOD1 RECK ECI2 DAZAP2 HMGB2 PMP2 CCNB2 PER1 MAPKAPK3 EMP1 TRIM36 MET CNN3 PTPRR STX2 FGD6 OXCT1 APOBEC3B FZD7 AP1S3 ARIH2 RHBDD2 PPP1R1C MCOLN3 ARMCX4 ZNF639 ANAPC5 MDFIC RPP30 MYOF MXRA7 LARP1B ATP2C1 TTBK2 CDC25C NATD1 TCFL5 CCT2 AASS PCDHB15 HELQ INPP5F ERBIN PKIG CLIP4 CCN2 KCNQ4 RAD51AP1 PFDN4 L1CAM MAP4K4 CPVL THBS1 BST1 PBK FRAT1 MKX ERCC8 FAS GCLC CEP70 SPAG9 CILK1 CD44 POU6F1 TAF9B GDF11 RBM24 CMTM7 CHPT1 NSD2 CRTAP KLHL24 ZBTB26 PTGR3 ARAF DUS4L PRELID3A NDUFAF8 TFDP2 CAPRIN2 SVIP RICTOR SELENOM HSF2BP HSD17B11 NFE2L3 RILPL2 IL31RA TGFBI CBX5 TMEM230 EGFLAM DKK3 PRSS3 UBE2H TUBB6 MGP CCNG2 FMNL1 AFAP1L2 COL6A1 PIK3CA FKBP1B MAP7D3 DIDO1 IL18 CFL2 ZNF277 METAP2 C17orf75 MYH15 MLLT10 BAG1 PANK2 AKAP7 CD302 CAVIN1 EIF4B HBP1 KHDRBS3 UBE3B FHOD3 PIGL GID4 MBNL1 MSANTD3 USP30 SUN1 SLC9A7 NME5 C6orf62 FHL1 CAV2 BLTP3B KIF23 ICE2 MATR3 MIA

Column: NIHMS382267-supplement-3.xlsx-Upregulated-Gene_Symbol_13
Caption: fold change in 5/17 (29%) of the tumors with erlotinib acquired resistance (Figure 1b, **Supplementary Table 2**)
Genes (492): VEGFC EMP1 PEAR1 DPYSL3 FGF1 GFI1 SLC37A2 HSPD1 ESYT2 CNTNAP3 TRIM55 DRAP1 MYADM NRG1 MAPK8 KCTD12 CAV1 DENND2C NRP1 BHLHE22 DHX35 ITPRIP ORAI2 FARSB HS6ST2 SH2B3 DLX2 SPTBN1 FILIP1L RAB3B IFT22 PRPS1 IL31RA MYO5A FYB1 FOXD1 PDAP1 ECI2 SEC22C MBNL3 SKP2 EEA1 YIF1B SLC38A1 SLC26A2 TENT5B AP1S2 GLUL LOXL1 RNASE7 NLRP1 TTC32 SPOCK1 AP1S3 CDH11 RPS23 SFSWAP LMO4 PRIM2 ZBTB24 PCIF1 TMEM126B RALA FLNC TMCC3 HPDL RRM1 RYR1 IL1RAPL1 APOOL NUCKS1 SEC14L2 APOBEC3B UROD ATP6V1C1 CRISPLD1 ZNF114 NR2C2 CENPV SCAMP1 ZNG1A FGD6 PRSS3 PCOLCE UBE3B ALCAM PPIF TFDP2 CRYBA2 C1S ABCD3 DKK1 CALD1 MYO10 PTPN11 LAMC2 ZFP37 MBNL2 AADAC NXPE3 STIP1 CRCP IRAG2 MTURN MCC TUBB6 MCOLN3 MYC MAD2L1 MAP3K2 GASK1B NDST1 CCN2 ABTB3 RPL27A ETNK1 LIMK2 RBM17 GSDME TAF4B ITGA6 HMGA2 USP34 SSBP1 LSM8 SATB1 TBC1D4 GAL TCEAL1 MTPAP PDLIM7 TIAM2 PLAU FAS YWHAZ PDLIM4 MAOB CAV2 IGFBP6 RECK NF2 FADS3 SLC16A2 UBASH3B TPM2 CSRP2 VAV3 TMEM182 TES DKK3 DUS4L EIF4G3 CD70 PRXL2C BICD1 NIPSNAP3B SHOC1 CLIP4 BGN ST8SIA1 GLIPR1 MATN3 ZFR SPARC BICD2 MXRA7 DLX1 ZEB2 TWIST1 RRAD LGALS1 NAB1 ZBED2 BEX5 CRCT1 RGCC CBX5 CCT2 VAMP3 H4C2 C9orf72 BEX2 GPR87 CFAP251 F12 HOXB2 CCN1 SSH2 ARHGAP29 AVPI1 H2BC11 CCBE1 TROAP PLXNC1 GAS6 PHTF2 POMZP3 NRP2 ABCB1 ETS1 STX3 COL6A2 MET BST1 MGP MARVELD1 SPANXC TENM2 CLU MMP28 GFPT2 CHRNB1 NMT2 SNAP23 PSMD10 TMEM17 CDC42 OSBPL1A FIS1 COL6A1 FAM216A GFOD1 MAP4K4 TMED2 ATRX PSMD11 NFIX AHNAK HYAL4 GLUD2 PTGS1 ATXN1 THBS1 ASAP1 SLC2A12 TUBGCP3 DCTD CD109 SULF2 FRMD6 EVI2A ZEB1 CEP20 SAP30L TRIM6 ZNF277 PSMD9 PTPRR TSC22D3 SEMA3A SATB2 COL4A6 COL12A1 ANKRD13C RRAS2 ALDH1A3 RHOBTB3 KCNQ4 DSG3 CENPN ZNF488 SLC9B2 SERPINE1 CHM FAM171A1 IFT52 DSG2 ELAPOR1 HSF2BP HNRNPA1L2 PPP1R1C PRICKLE1 MDFIC MICALL1 CCDC190 LAMA4 DAZAP2 MATR3 ITM2A AKAP9 CFTR PHLDB2 MID2 POSTN POPDC3 G0S2 EZR PDGFC CD44 CCDC80 TGFBR3 CCDC69 SPHK1 B3GALNT1 HSP90AB1 CAVIN1 PMEPA1 SLC5A3 CYP39A1 ACTB GNG4 BAG2 TOX2 FERMT1 SLC39A6 IGFBP7 TFDP1 LPCAT2 POLH NT5E ENO1 SLC7A11 CA2 MYLK ZNF655 ME1 ACE CFL2 FBXO32 CELF2 CDV3 CAVIN3 FHOD3 MT1F MMRN2 PHC3 ANO1 CORO6 DST DNTTIP1 SMOC2 RHBDD2 PDE7A HSD17B3 EMB NEXN CMTM7 EXOSC6 METAP2 PRNP ADAM19 RBM3 ZMYM2 EMP3 ANKUB1 ATL3 CYTIP ADAMTS6 FST AP1S1 STYXL1 PFN2 MMP2 RETREG1 YWHAE QKI RUNX1 EPB41L2 CAB39 SNX5 UBE2H SYNC ABRAXAS1 CCDC88A SLAIN2 SLC25A6 GJC1 INPP4B CAPRIN2 LARP6 EID2B MAPK12 RPAP3 DCBLD2 MBNL1 ADRB2 THEM4 S100A2 MUC12 PDZD2 SACS GADD45A SYPL1 CTNNAL1 VIM KBTBD2 TMEM158 MINDY3 LIX1L CPVL JHY TGFBI CAPZA2 NSMAF ZNF286A HMGA1 ANKRD2 TMEM40 SLC25A27 FOSL1 PKD1L2 SERPINB2 APBB2 OLFML2A TMEM168 C5orf24 TCP11L2 ZNF638 CDK6 PGBD1 MOSPD1 HRCT1 SEMA3C SH3KBP1 SLC29A1 LBH ARAF PMAIP1 APOBEC3G CACNA2D4 AFAP1L2 CHST11 STK17A SNAI2 RAB33A RSRC1 NUAK1 ANKRD29 ANAPC5 BACH2 FBXO17 AK3 LRFN4 TMPO JCAD TAF9B AXL NXT2 COX11 CRTAP CNN3 NMU WNT9A SP1 SNCG HERC3 ZBTB44 BFSP1 RHOA AMIGO2 GATAD1 BNC2 BHLHE41 CNTNAP2 PRSS23 CUL4A MSANTD3 SSPN EIF2AK4 FHL1 TESC ITGAE CD99 HEG1 KLHL4 AMOTL1 SLC6A16 TGM4 RC3H2 C6orf62 NANOS1 TCF4 STOX2 CTH ZNF697 ATP6V1A SLCO1B3 TRPV2 BIRC5 PGAP1 USP25 MXRA8 CPNE3 CBX6 COL3A1 ZCCHC24 SYNJ2 ODC1 RHOD CALB2 MSRB3 CLDN1

Column: NIHMS382267-supplement-3.xlsx-Upregulated-Gene_Symbol_14
Caption: fold change in 5/17 (29%) of the tumors with erlotinib acquired resistance (Figure 1b, **Supplementary Table 2**)
Genes (269): UNKL ADRB2 PELI1 ACSL4 GLYATL1 BNIP3 PDLIM5 TNIK MACROD2 CCL20 SOX2 CD47 TMEM37 RAB8B FNBP1 GRB7 KMO BRD8 DENND2D IL6R GUCY1B1 TRA2A SNX16 CTSS APCS VNN2 TRIM31 SERPINB4 ACMSD MAP3K13 H2BC5 PUS10 CPXM1 TMED2 CHST4 DOCK8 GPR15LG TANK SOCS3 FCRL2 MTUS1 CP ANKRD36B MIS18BP1 IRS2 CTTNBP2 PTGR1 PRUNE2 RAB5A EFNA1 TRIM63 PTGS2 LEPR SERPINE2 BATF TRIB2 HILPDA KANSL1L GOLGA8A PIK3AP1 GK3 FUT6 REL VEGFA DUOX2 TFPI2 ASPH SAV1 PDK4 GCNA CXCL8 DNM3 LBP KIT GABRP ZSWIM5 TM4SF4 CHI3L1 SERPINB7 CCL2 DNAJB4 SERPINA6 GPC4 LAPTM4B NBPF10 SOD2 PLA2G12B PLPP3 CNTNAP1 FBXL20 CYP51A1 EVA1C ADAM9 CXCL6 CDC25C LAIR2 ACBD5 GIMAP2 ICAM1 PLAC8 SRGAP2 ARHGEF28 CYP2C9 TXNIP NR1D2 SLC16A10 AGFG1 CXCL2 H2AC15 ALDOB ESYT2 CFL2 COQ8A PROM1 AGT PRAP1 SLC28A3 CXCL3 IL36G AZGP1 PIM2 SLC40A1 BANK1 C6orf58 IL32 HBP1 IL19 IL23A IL6ST TSPAN12 ATF3 KCND3 ANPEP CHIA BIRC3 EDEM3 UBN2 TNFRSF1B ORM1 TNFAIP6 SLFN5 ASPM NEK2 GBA3 MXI1 ZC3H18 CREBRF NAMPT UBE2B PDE8A TAPT1 IGFBP1 DDX17 TNS1 FBXO32 NR5A2 KLHL24 TMEM163 SNPH RCAN1 GPR137B ANKRD13A ALDH8A1 NUSAP1 RND1 RDH10 MAP7D2 SRD5A3 NCK1 PPP1R3B ENO1 MAP3K8 CYP3A5 SLC3A1 SCN9A CEACAM7 CFB CDKN1B CCNG2 THAP2 TMC5 ADH6 SYNE1 C4BPA H2BC21 ATP10B TMPRSS2 PLOD2 FFAR2 C5AR1 SLC34A2 PNRC1 PIGR BTG1 GDA ERBB3 SLC2A3 TMEM165 TBC1D15 GLCCI1 TOR1AIP2 PEA15 FGA LGALS2 TBC1D2B PARM1 VNN1 SPP1 KCNJ13 SERPINB3 YPEL3 RSRP1 SLC44A4 CRP NBR1 DAPP1 OCLN CYP2C19 RABGAP1L BPGM YPEL2 CIART CA9 GRAMD1C TMEM139 AVIL HHLA2 TRMT1L TFPI BRCC3 TNIP3 ALDH6A1 CPD ZNF644 TPR GBP2 RAB3IP CEBPD FAM167A H2AC6 TMEM59 BCL6 STEAP4 ELF3 C5orf24 NIBAN1 P4HB ACE2 WEE1 CYP27B1 BCL2A1 FMO5 JAK1 DZIP3 HSPA6 C2CD4A CASZ1 PIK3IP1 GK CHI3L2 TNFAIP3 SMPDL3A TCP11L2 ZBED8 IL17C SP1 SYNE2 SPIDR RIMKLB

Column: NIHMS382267-supplement-3.xlsx-Upregulated-Gene_Symbol_15
Caption: fold change in 5/17 (29%) of the tumors with erlotinib acquired resistance (Figure 1b, **Supplementary Table 2**)
Genes (223): CCND3 PKD1L2 LDLRAD4 CXCR3 PCOLCE TRIM52 MPRIP ASPN PDE4C CLIC5 TRNP1 CCDC69 NRP2 MDFIC RNPC3 C1orf115 GBA3 PSD3 EREG TES HMGA2 TOX2 AP1S2 OAF KRT81 MAB21L4 LIAS PROM1 CAV2 FAM3D ALDH1A1 SLC6A13 SH2D2A HOXC10 MASP1 PLCG2 NAV2 GRAMD1B ASPH COL6A1 MXRA8 MAP4K4 SLC7A2 FLNC NT5E SELENOP CCDC198 NKAIN4 FBXO32 FOSL1 TMC5 FNBP4 ANKRD29 CLGN ZNF91 SMURF2 CAV1 AQP5 ANPEP LIFR KCNE3 CHST11 COL9A2 COL4A4 DCLK1 CDC42BPA KCNJ13 COL6A2 CALCOCO1 HMGA1 SRGAP2 DDX17 MYBL1 RUNDC3B SLC20A1 NLRP1 KRT12 PLCB4 LRRC17 CLK4 MUC3A GJC1 HOXB2 CLDN2 FABP1 TMEM156 RASEF APOBEC3B ADGRF5 PRAP1 ZNF114 PNISR NR2F2 MMD ANKRD13A ZNF24 SLC16A7 CCDC13 PDZK1 PDCD6 CAPRIN2 SLC35E2B ANTXR2 MPP1 TOP1 GABRP KMT2A PIGR RIPOR3 DCBLD2 PDE2A ME1 TFPI MAOB RNASEL ACOT11 MACROH2A2 CYP4F3 TPM2 IL2RA RBPMS2 HBP1 LAMA4 FBXL20 PPBP CEACAM7 HSPG2 SYT13 RDH5 SPOCK1 TRIO KLHL4 GNG4 REEP1 ITGAM SLC39A4 RABGAP1L FAM216A CPNE7 GFPT2 ALDH1A3 PAK3 ALDOB AFAP1L2 F5 ANKRD36 PHACTR3 MAP3K13 TRIM63 PHLDA1 DKK1 CACNA2D4 RHEX PBX1 VXN GTSF1 NBPF10 ADGRF1 TMEM139 JCAD EHBP1 ACSS1 YPEL3 FHL1 PILRB ADAM19 FMO5 SPINK1 LBH DPYSL3 PTPRO BCAS1 PON2 SLC24A3 A1CF ANKRD36B CBX6 MUC20 TMEM158 KHDRBS3 NES DNAAF11 TRPV2 CLDN6 PRPF18 VWA5A MYO6 FCRL2 GABRE ACHE ADD3 OXTR YPEL2 TMEM33 LTF AXL GIGYF1 APBB2 PMP2 CST1 FAM3C MTMR11 PABPC1L PLAAT3 CADM1 OSBPL8 GLCCI1 DHRS3 DUOX2 ABI3BP AFDN NCALD CALB2 CST6 G0S2 IP6K2 KCNH2 ONECUT2 CPVL MS4A8 ATG9B SORBS2 COL4A3

Column: NIHMS382267-supplement-3.xlsx-Upregulated-Gene_Symbol_16
Caption: fold change in 5/17 (29%) of the tumors with erlotinib acquired resistance (Figure 1b, **Supplementary Table 2**)
Genes (268): MYLK TMEM63C FLNC PHACTR3 NEXN MPP1 TEX15 LAMA4 ERP27 SYT13 PKIB ABI3BP ALDH1A1 FRAS1 ZBED2 PRSS23 ODAPH AXL SLC39A4 PLCB4 RASGRF2 KLK5 NTN1 UGT2B28 IL32 UBE2K ONECUT2 GNG4 THSD7A NCALD DIO1 MTURN DNAJB4 COL6A1 ZNF114 MXRA7 SYNE1 KLHL5 GPR137B CTHRC1 CCN1 EVI2A KLK6 ADGRF5 CAPN6 TFF2 LMCD1 GABRP RHOU VCAM1 BNC2 UBL3 RABGAP1L TP53INP1 PON1 ARHGEF26 TMEM170B APCS PTPRG IYD PLAAT3 TNNC1 JADE1 WDR19 CLMP CHST9 MAGEA12 MMP2 KCNQ5 TNFRSF19 AQP5 NRG1 COL20A1 IGFBP1 TOX FBN2 OXTR APOC1 LFNG FAT4 NR2F2 KIF3C DGAT2 OXCT1 KRT81 YPEL1 TMT1B SLC24A3 DIO2 PCOLCE2 PGM2 COL18A1 F5 MAGEA3 CYP2B6 FYN RNF128 MAGEA6 TMT1A GATM WDR27 PROM1 OLFML3 COL4A1 ASGR2 FOLR1 COL6A2 TRPV2 HPSE LIX1L CST6 ZSWIM5 COL4A3 CLU ULK4 TLR1 LBH PRUNE2 MEX3B PBX1 OSR2 BCO1 FAM216A AADAC RASSF2 GBA3 GNG2 MYBL1 SYTL4 DPYSL3 VGLL3 CCBE1 PRAP1 STARD8 DNALI1 KCNJ13 LCK SMIM14 ALB CAV1 ZBTB20 SEMA5A GAL AMBP DKK1 TM4SF5 CCDC190 BDH2 MYL9 FRAT1 GLS GLIPR2 PLAC8 RFC1 MAP2 TRIM55 MAOB GPR137C GPC4 N4BP2 AFAP1L2 SLC6A13 COL4A2 CCDC80 CYP4F3 UGDH EDIL3 ACSS1 PDZK1 NLRP1 ERICH5 SPARC FILIP1L GLCCI1 CLDN3 TXNIP FAM81B ABCB1 LEPR RBPMS2 TLCD4 RBM24 SPON2 DCLK1 BMF MAB21L4 TM4SF4 SORBS2 SLC29A3 CDON MXRA8 RGCC FAM9B GRAMD1C SLN AGT PPBP VASH2 UGT2B15 RCAN2 LIAS BRD8 CLIC5 SLC3A1 VXN BAAT FAR2 NDRG4 APOBEC3B JCAD TPPP3 PROCR REEP1 DDC A1CF PLCE1 BGN FMO5 GLIPR1 LRRC37A3 MAN1A1 SLC7A2 RAB3B RUNDC3B FBN1 VWA5A DNAJC15 FBXL20 PKHD1 CNTNAP2 MASP1 SFTPB TNIK PCOLCE GPC6 SELENOP CYTIP PIK3IP1 TBC1D1 STAP2 PKD1L2 CPB2 CA12 RFLNB TBX3 FOXJ1 TMEM139 KANSL1L HSD17B11 IL1R2 TGFBI PDS5A ADAM19 PANK1 CCN5 NKAIN4 ZNF474 SPOCK1 DKK3 ME3 UNKL SERPINA6 TNS1 PMP22 CADM1 RETREG1 SLC16A7 GC

Column: NIHMS382267-supplement-3.xlsx-Downregulated-Gene_Symbol
Caption: fold change in 5/17 (29%) of the tumors with erlotinib acquired resistance (Figure 1b, **Supplementary Table 2**)
Genes (1175): CFI SLITRK6 SEMA6A COL13A1 PFKFB4 TRPC6 HECW2 SNX25 CLCA2 ATP7A CCDC32 ZNF503 GANAB JAG1 APOL6 MAGEE1 TNS4 ODF2L TMEM184A GLRX TFF1 PDIA3 PDE9A DSG3 PRAG1 MIMS2 SEC24A IL7 HERC6 AGA NCOA3 EPHB1 TNFAIP6 ESCO1 CA12 CALM1 CYS1 CDH17 ANXA1 ATP1B1 AOX1 PSMD9 TRA2A EEIG2 SESN2 DOCK9 MORC4 EPRS1 CEACAM7 HMGCS1 TFG PDE7A TRIP10 NLRP7 KCNK3 ZFP36L2 TNFSF15 LRP12 TPD52 SHB SUCNR1 GADD45A SLC2A13 TMCC1 PSEN1 GOSR2 HMOX1 KDM7A ZNF467 MT1X LRRC28 PTBP2 FUT6 USP34 GABBR1 ISG15 TENM2 ACKR3 DHCR7 PTGS2 PGK1 ZNF567 PRXL2B RAB14 HSP90B1 PCSK9 LBP YIPF5 BMP2 LDLR KCNC4 SKIC3 STARD4 RGS20 IQGAP1 GNG12 SLC2A1 NREP TTYH3 MUTYH EIF4E3 ANKRD37 OAS1 YWHAZ CD24 SERPINB3 TTLL7 DAB2IP ARL6IP5 DAPP1 SPIN4 PJA2 COL21A1 RAD21 HDLBP WAC DYRK2 ZDHHC14 KLK8 RNASET2 TMEM45A MAFF DNM1 VCAM1 FBLN1 GPR157 TMEM65 PCSK5 TFCP2L1 OSGIN2 HIGD1A FXYD3 ZNF750 SLC6A6 GUCY1B1 GASK1B ASRGL1 KCND3 PLXND1 ACER3 KRT15 RND3 GNE EGLN3 ONECUT2 CISH PML PLD5 MYO1B TRIM9 IER5 MBNL2 TLR5 ACTR2 ASAH1 DHCR24 GSDMC COL4A6 TARS3 MCC MAFB UBE2Q1 SESTD1 FMNL2 PPP1R13L CMTM3 ENO1 B3GNT2 PAPOLA FGB DIP2B MX1 CNKSR3 F2RL1 SPTLC1 CA9 SLC44A1 BMPR1B PAPSS2 ABHD5 PLEKHH2 SIPA1L2 KIF21A PCDHB7 EGLN1 IDS NCK2 P4HB LPAR1 TMEM37 PI3 GGA1 ST3GAL5 BHLHE40 PRODH PDGFA SLC39A8 PARP10 GLT8D2 SPRY4 SYT8 PAPPA HSP90AB1 IL36RN THBS1 IFIH1 EHBP1L1 OLFM4 VSNL1 PLA2G4A CEACAM5 STON2 ADTRP MCTP2 COL4A5 CLCN3 AKAP13 MMP7 ARRDC3 GAS2L3 SLC2A8 LIMK2 LNPK CALB1 GPR15LG GSDME KCTD12 EFS SPTSSA ZWILCH ALDOA ETNK1 CEMIP LY6E APH1A CKAP4 OSBPL8 OPA3 SPAG4 CRABP2 EEA1 GJB5 FOXE1 PCDH9 PDLIM5 SOX9 RAVER2 PPIA PGLYRP4 SMN1 SERPINB2 SULT1E1 HAVCR1 GFOD1 ATRX EIF2AK2 PLLP MN1 TEF SPRR1A SEMA4B RPS27L MAST4 ANKRD36 BBOX1 WSB1 SCD LRRC41 IKBIP KCNN4 DNM3 SHFL CACNA1D PLK2 MDM4 F2R CPNE3 LIMCH1 AGR2 FGA CCR1 CXCL5 FN1 PRPF6 NAMPT SLPI TYMP CHI3L2 CCL20 RAC1 ZBTB8A DIAPH2 TNIP3 DDX60L RNF144B DHX9 ATP11B CAPNS2 SAT1 ZNF655 IFIT1 FBXL13 PDK1 L3MBTL1 A2ML1 KLF4 TUBA1A ERO1A HSP90AA1 LMO7 CDKN1A KLF6 TFPI2 ULBP2 PPP2R2B HAS3 UGT2B28 LEFTY1 PER3 COL27A1 COL17A1 IL1A DNAAF9 HES1 SCEL ANKUB1 FRY ANGPTL4 PATL1 GPR68 PLPP3 KMO TMEM163 PLXNB3 MKNK2 SCAF4 PKP4 EPPK1 CPEB4 MLLT11 OTUB2 TP63 LPGAT1 PAEP DORIP1 TNFSF13 KRT6A ATP10B TCN1 EPB41L5 FGFR3 DENND1B USP47 CSTB SNAPC3 MILR1 RGS12 FA2H SMARCC2 PARP12 BCL2L15 IFT70A IL33 RICTOR NKAP IFNGR1 RASGRP1 PLPP1 SERPINA3 SNX12 PRDM2 RNF145 ALB ABCA7 BCL11A PPP1R3C CMPK2 KCTD15 PLAT LBH HILPDA RMDN2 WDR91 SERPINB5 GPNMB FOXP1 CLEC2B PITX1 DOCK8 KHDC4 MOSPD1 FRMD3 BICD2 SQLE CP HSD17B2 TMTC3 CDC14B RIMKLB CEACAM6 VLDLR BMPR2 F11R NDRG1 GLDC TBC1D8 HABP2 MMP10 SRCIN1 LCP1 MYO5A CXCL14 ARLN KNDC1 PPFIBP1 IGFL1 CD46 RNF217 KLF9 CYP2C9 LTN1 TOP6BL TLE3 TMPRSS3 PIK3R1 CXCL1 TIMD4 ENTPD7 MUC15 BDKRB2 SPX COL7A1 SLC37A1 SLC25A45 INSIG1 ST8SIA1 MAF APPL1 GLDN PERP BGN MX2 GTPBP2 UBA6 KHDRBS1 PTPN11 RRAGD SLC6A14 CPXM1 NAA15 CALHM6 IFNGR2 CD58 SCAMP1 TPM4 FDFT1 LUZP1 FNDC3B ITGB6 YTHDC2 KIF13A SFN S100P ARHGEF9 MMP3 TMEM259 CYP26B1 IFI27 TNC LONRF2 ARMCX3 CASP8 ROS1 ZNF718 SREBF1 SSBP2 ELOVL6 CASP7 IL6ST MFSD2A UBN2 TMED2 PDE8A KDELR3 ANG MACC1 ITGA2 SH3PXD2A GLRB ZNF782 SPRR2B CFH KRT17 DSC2 GALNT4 DNAJB13 BCL2L1 IGFBP2 CLIC4 EBF4 PPP2R5B CHSY1 GLIPR1 PLEKHH1 KISS1R PTPRF SPRY1 CLDN7 AKR1C2 FKBP14 SLC22A15 HTR2C FBXW2 CACHD1 USO1 TLL2 GRB10 TWF1 DEFB1 VAMP4 CSRP2 ENSA DST RSAD2 ANKRD12 RHOV PLEKHG1 RAPGEF1 XXYLT1 LCA5 IFI44 DYNC2I1 PPIC ZNF641 SGPP2 NQO2 TBX15 CPE IL1RN GK S100A2 MATN2 ADAM10 REC8 TREM1 CATSPERB ZFP36L1 PTBP3 SMG1 ARHGAP5 PADI3 DIRAS2 TTC3 HAL MAMDC2 AGFG1 PSMG4 CDC5L STAT1 TNFRSF10A SRGAP1 AMOTL1 IGSF3 MORF4L2 BRIP1 TMEM40 RAB27B PCDH7 SDC1 PSAT1 S100A10 C6orf62 ZBTB6 NPNT UGCG KRT20 SAMD9L DIPK1A C9orf57 PICALM SERPINB13 ARHGAP30 IL40 ZIC2 PDP1 MMP13 IL1B NPAS2 COL5A1 FKBP15 EID1 SPINK5 FRMD6 IFIT5 ATP11A PFKFB3 TRIM31 SLC4A4 CLDN2 CTSD NR1H4 FERRY3 BLOC1S6 TNFSF9 CRYBG2 ACAT2 SMAD1 CASP1 SOCS2 PIK3R3 NBEAL1 CTTNBP2NL NSMAF PTHLH MINDY2 EIF4A2 LAMP3 STK38 CAMSAP1 ALPG CLIC3 ZSCAN4 STX17 ATP7B PRDM1 SPRR1B IGFBP7 NXT2 HIVEP3 FOSL2 HSD17B3 LUM BTG1 KLRC3 UGGT2 OAS3 CD14 PTAFR CDH6 EXD3 CXCL8 ZFP57 NEDD9 ZNF17 LIPH GOLGA8A CALD1 PTGES VEGFA TPK1 BAMBI SCARB2 FST ARHGDIA SLC47A2 IFITM1 TRIB2 SNAP23 ARHGAP45 SMPD1 SMAD6 NEURL1B PGGHG BRWD3 GOLGA1 SLAIN2 SIDT1 USP28 FAM161A CCND1 HS3ST1 CDC14A LDAF1 SNX18 S100A7 SRD5A3 PECAM1 APOL1 C4BPA HELZ2 TMF1 S100A7A CAPN8 CFLAR ISG20 CXADR ST3GAL1 BLCAP NECTIN4 IVNS1ABP MAP3K2 CYP27B1 MMP28 TBC1D8B MB HES4 SMCHD1 KRT16 RAB5A VPS18 RESF1 CLEC2D BCAN NIPSNAP3A CCDC186 SHC2 IGFBP6 CYP2C18 ZNF638 KIT SYNGR1 PRRG4 GPC1 TBC1D32 RAB3D FAM3C SERPINB4 NALF1 XIAP BACH2 RNFT1 DAPK3 EPB41L1 MALL KRT6B SHANK2 LAPTM4B DAB2 TGM2 BRCC3 NOTCH3 SYT1 OSTM1 MXD1 DLG3 LY6D RGS3 KIAA0232 USP18 DDIT4 DGKA TTC9 TTC39B JAK1 KLF13 HECTD1 TSPAN1 DSG2 CIB4 IL4R DNAH11 KRT13 EHF STARD5 PER2 CA2 RHOA BST2 KRT19 FAM169A ADAMTS9 CYP1B1 ANXA13 LRP10 SUPT16H S100A6 EFHC2 NR5A2 CAB39 FAM13A LTBP1 IFI44L VSIG1 ENKUR CDCP1 SYTL4 CCL28 STOM RFX7 EPSTI1 SCOC PKIB TRIM15 GRIP1 NBEA SPP1 BEAN1 APOOL FGG CEP112 INHBB NRARP STAT3 ZBP1 PDGFC PARM1 KCNJ16 TMEM117 SEC24D RHOB ARF1 PPP1R3E HSH2D ACTB TLE1 GNAQ PELI2 KCTD11 SPRY2 CSGALNACT1 TFEB CRP CSRNP1 TMEM165 ID1 SH3BP2 SLC39A6 MPP7 LYN SOX2 TANK DUSP7 IRF6 CFAP251 CLIP1 LRRC8B ZNF618 TRIM10 AIM2 KCNQ3 MARK1 PTAR1 RNASE4 CSTA PAG1 SMARCA2 LIMA1 PHKB PPP1R1B ARRDC1 HBE1 FAM111B DYNC2LI1 LOXL2 ARL4D C3 ADA THAP6 DENND2C TRPS1 TGFA TGFBR1 RDX GOLGA2 THRB KANSL1 CORO2A FIP1L1 DUSP5 MAP2K2 EPB41L4B TUT7 DTNA PTGFRN TFRC FAM149A AHNAK SLC25A30 RAB8B KRT5 ANKRD36B MYH14 HINT3 MPZL2 UCP2 SCN3A HYCC2 TNFAIP8 NR2F1 NRIP1 SOX7 WDR72 GARNL3 SLC43A2 FOXC1 RPL13 CHD9 PPP1R3B S100A12 MATR3 IL36G DDX60 DCBLD1 CIMAP1B MSX2 RBM8A RHBDL2 TCIM MSMO1 SLC29A2 IFI16 SP100 JUN PTEN ZCCHC2 HSPH1 MUC5B IL1RAP FSCN1 MTUS1 SOWAHC GBP6 GRHL1 PTP4A2 HPGD NME7 TRIM11 BMP1 FOS B3GNT5 EIF4G1 SERPINE2 RIGI FEM1B MFSD6 TRIM29 ADGRL2 PKP2 RBAK MMP12 THSD4 HSPA12A LIPG CX3CL1 TNFRSF11A MICALL1 WEE1 MMP1 CXCL2 C5orf24 SLC31A1 RALGDS SLC16A10 DDX17 TANC2 EMB DNAJC15 FUT3 PRLR ALAD ID3 CXCL10 CTNNA1 PARD3 VPS13A TNIK TMTC2 GBP1 AKR1C3 SYNE2 TPR KRT12 TRIM22 GAL3ST1 GCNT3 RIT1 VIL1 FSTL3 LYZ FAT2 KDM4B SCD5 DUSP4 ALPP ANKRD50 TPM1 SLC37A2 PIWIL4 MUC5AC LRRC19 COBLL1 FAM76B DLG1 DNER PPFIA4 EHMT1 KMT2A MAB21L3 ADAMTS1 TRIM14 OGT FUT4 TUSC3 GJB3 NCKAP5 ITGB4 JAZF1 BDP1 GPX2 FXR1 SLC46A3 COL2A1 PPP1R14C LYPD6B TXNIP NBN NUMB LYNX1 ZMYM6 KRT14 S100A8 CYP4X1 PABIR3 LACTB CCDC50 SLC44A5 BLZF1 CXCL11 BLVRA RDH10 ACSL1 NFIA USP53 GJB6 ETV6 RBMS3 RBM6 ADGRF4 EFNB2 ACBD3 SEC14L4 RPAP3 PLXNA2 GDF15 LOX RIN2 IWS1 ENC1 RGS2 RNF183 DUSP9 KCNJ15 PCGF5 SNAI2 SLC6A8 IL19 CTSC KCP RUFY2 NBPF10 SHISA2 STC1 OAS2 PTPRD SESN3 GTSF1 IFI6 OSMR CEBPD RC3H2 PGF SH3TC1 THBS2 LIPC CLEC7A ARHGAP32 GNAS ZNF703 GDA BCAT1 PPP4R4 TAF9B MOB3B PANX1 AKR1B10 PRKCI IER5L EML4 TC2N SGK1 MGAT4A VPS53 SBNO2 PDLIM7 S100A9 AHNAK2 P3H2 HDHD3 ENO2 CELSR1 LRRC27 HK2 PRKACB MUC1 EDN1 GJB2 IL15 B3GNT7 CEACAM1 TMBIM1 BCL7A AKR1C1 ITGA6 XDH GSTA4 ETS2 SLC22A23 FAM114A1 FHDC1 TOP1 IGFBP3 SH3PXD2B DCDC2 PLEKHF2 ADM SLCO3A1 ADAM28 KRT23 KYNU ID2 TIMP3 RASSF6 P4HA1 SEC61B SERINC2 FAM120A IFITM3 SERTAD4 GJA1 SP110 RDH11 FSD1L TMPRSS4 CTH CCPG1 MARCKS SACK1A SLC52A3 SLC16A3 SPANXC SUSD4 CASP4 DSP TMC8 CACNB2 UST SYNCRIP SIK1 CELSR2 FLRT3 UGP2 SPRR3 RASEF RDH13 NOX1 RASSF4 DUSP6 CREB5 EBI3 RNASE7 ADSS1 TMEM63A HOXA13 PTPN13 SRPRA MFAP3L TPRG1 XAF1 MYCL SERPINB7 PRNP KIAA0040 BATF2 TFAP2C RAPGEF5
